Gene lists read by software from the paper's tables and supplementary files (Rummagene). Names were converted to human gene symbols, whatever the organism studied; row order is not kept.

Genes (5): GCK IL2RA KCNJ11 LRBA SLC2A2
Column: v1.xml-Table_1-Unnamed_7; v1.xml-Table_2-Gene

Paper: PMC6853791
